Paper: PMC12216730
Gene lists read by software from the paper's tables and supplementary files (Rummagene). Names were converted to human gene symbols, whatever the organism studied; row order is not kept.

Column: main.nxml-Table_1-Unnamed_0
Genes (9): ACE, MBL2, IFNAR2, OAS1, GNB3, TYK2, ACE2, MUC5B, FOXP4
